Paper: PMC11179420 (part 1 of 2)
Gene lists read by software from the paper's tables and supplementary files (Rummagene). Names were converted to human gene symbols, whatever the organism studied; row order is not kept.

Column: mmc2.xlsx-Table_S1-Unnamed_11
Genes (499): AADAT ABCG2 ABHD17C ACVR2A ADAMTSL3 ADARB1 ADCY5 ADCY8 ADGRB3 ADGRL2 ADGRL3 ADK ADPGK AGBL4 AHR AKAP6 AKT3 ALCAM ANAPC10 ANAPC4 ANKRD26 ANKRD28 ANKS1B ANTXR2 AP1S1 AP3B1 ARAP1 ARFGEF2 ARHGAP15 ARHGAP28 ARSJ ASIC2 ASXL3 ATF7IP ATP2B1 ATP5MF AUTS2 AXIN1 BACE2 BCDIN3D BCL11B BCL2 BDNF BLID BMAL1 BMP2 BNC2 BNIPL BPTF BRINP3 BRWD1 BTBD9 C12orf42 C2 C4orf33 CACNA1C CADM1 CADM2 CADPS CADPS2 CALN1 CAMK1G CARD11 CAST CBLN1 CBLN4 CBX5 CCDC171 CCDC59 CCDC81 CCDC85A CCK CCNE1 CCSER1 CD47 CDH13 CDH22 CDH7 CDH8 CDH9 CDIN1 CDKAL1 CDYL2 CELF1 CELF4 CEP120 CEP164 CHFR CHORDC1 CIPC CLNK CNNM2 CNTNAP2 CPNE4 CPNE8 CPS1 CPSF6 CREB1 CRH CRIM1 CRIPT CRTAC1 CSMD1 CTNNA2 CUX2 CWH43 CXXC5 DCST2 DEFB116 DEFB136 DGKG DGKI DHX36 DIAPH1 DIDO1 DLK1 DMRTA2 DMXL2 DNAJC11 DPY19L1 DYNC1I2 DYRK2 EBF1 EDEM1 EFR3A EFTUD2 EHBP1 EHMT1 ENAH EPB41L4B EPHA3 EPHA7 ERBB4 ERC2 ESRRA ETAA1 EVI5 EXT1 F13B FAM135B FAM241A FANCL FBXL17 FBXO21 FBXO33 FBXW7 FGFR1 FHIT FIBCD1 FOXO3 FOXP1 FPGT-TNNI3K FSHB FSTL5 FTO GAB2 GABBR2 GABRB3 GADD45G GALC GALK1 GALNT16 GBE1 GFPT1 GGNBP2 GIPC2 GIPR GLP2R GLRA1 GNGT1 GNL2 GNPDA2 GNRH2 GOLGA2 GPR26 GPR61 GPR88 GPRC5B GRID1 GRIN3A GRM7 GRM8 GSK3B GTF2I HACE1 HDAC7 HES1 HEY2 HINT1 HIVEP1 HMGB1 HS6ST3 HSD17B12 HSD17B4 HTR1E HYOU1 IFNGR1 IFT38 IGSF9B ILRUN INPP4B INVS IPO9 ISCA1 ISL1 JADE2 JAZF1 KAT8 KCNB2 KCND3 KCNH2 KCNJ12 KCNJ3 KCNJ6 KCNQ5 KCNT2 KCTD15 KDM1A KDM4C KIF2B KIT KLF1 KLF14 KLF3 KLHL32 KRT37 L3MBTL3 LCORL LDB2 LEPR LINGO2 LMO3 LMO7 LMX1B LONRF2 LRFN2 LRP1B LRRFIP2 LSAMP LZTS1 MACF1 MACROD2 MAD1L1 MAGI2 MALRD1 MAML3 MAN1A1 MAP2K1 MAP2K5 MAP3K3 MAP4K4 MAST2 MAST4 MBD2 MC4R MCM2 MCTP1 MCTP2 MDGA2 METTL4 MFAP2 MFAP3 MLLT10 MLXIPL MMP16 MSI2 MSL2 MST1R MTIF3 MTOR MYEOV NADK NBEA NBEAL1 NCR3LG1 NDST3 NEDD1 NEGR1 NEK6 NFIL3 NKAIN2 NLGN1 NPC1 NPY NRP1 NRSN1 NRXN1 NRXN3 NSFL1C NSUN3 NTHL1 NTNG2 NUP210 OGFOD1 OLA1 OLFM4 OPCML OR4C15 OTUD7A P2RX4 PA2G4 PACS1 PARD3B PATJ PCDH17 PCDH18 PCDH7 PCDH9 PCGF5 PDCD6IP PDE1C PDE3A PDE4D PDS5B PDXDC1 PDZRN4 PFKP PGPEP1 PHACTR1 PHF2 PIGK PIK3C2G PLXNA4 PNOC POC5 POLG POM121C POU2F1 POU2F2 POU3F3 POU6F1 POU6F2 PPP1CB PPP1R3A PPP2R2C PRAG1 PRELID2 PRIM2 PRKD1 PRKG1 PRKN PRMT7 PRPH2 PSAT1 PSD4 PSMD3 PTBP2 PTPRD PTPRN PUF60 PURG RAC1 RALYL RANBP17 RARB RASA2 RASGRF1 RBBP6 RBFOX1 RBM19 RBM26 RCN1 REEP3 RELN RERE RGS17 RGS7BP RND3 RNF135 RNF144B ROBO2 RPS6KA5 RPTOR RSRC1 RSU1 RTF1 RTN4 RTN4RL1 S100PBP SACK1B SALL3 SANBR SCAPER SDK2 SEC16B SEL1L SETBP1 SETD5 SGO1 SH3RF3 SHANK2 SHTN1 SIPA1L1 SKAP1 SLAIN1 SLC10A7 SLC16A7 SLC22A3 SLC25A37 SLC30A10 SLC39A8 SLC41A1 SLC8A1 SLC9C2 SLCO3A1 SLIT2 SMCO4 SMIM21 SNX4 SOX2 SOX4 SOX5 SP4 SPATA18 SPHKAP SPOCK1 SQOR SRSF6 SSBP2 SSH2 STK24 STXBP6 SYNCRIP SYT10 SYT16 SYT4 TAFA5 TAL1 TBL1XR1 TBX15 TCF7L2 TECRL TENM2 TEX29 TFAP2B TFPI TH TLE4 TLR4 TMEM161B TMEM18 TMEM182 TMEM38B TMIE TNIK TNRC6B TNRC6C TOX3 TRAF3 TRIB2 TRIM66 TRIP12 TRPC4AP TRPM3 TRPS1 TTC12 TUFM TUSC3 TYRP1 UBE2E3 UBE2R2 UBE3D UBR4 UBXN7 UNC5D USP3 VEGFA VIRMA VIT VPS13C VRK1 VSX1 VWC2 WNK1 WSCD2 YTHDF3 YWHAZ ZBTB10 ZBTB20 ZBTB35 ZBTB7A ZBTB7C ZC3H4 ZC3HAV1 ZCCHC7 ZCWPW2 ZDHHC21 ZEB2 ZFHX3 ZFHX4 ZFP64 ZMIZ2 ZNF280D ZNF385D ZNF521 ZNF609 ZRANB1 ZSCAN31 ZSWIM6

Column: mmc2.xlsx-Table_S1-Unnamed_12
Genes (149): ADGRB3 AKAP6 ANKRD28 ANKRD6 ANKS1B AP1S1 AP3B1 ASPM ATF7IP ATXN1L ATXN2L AXIN1 BAZ1B BBX BMAL1 BRINP3 BTBD9 CADM2 CADPS CADPS2 CALN1 CAMKK2 CBX5 CBX8 CCSER1 CDH7 CDKAL1 CELF4 CNOT9 COPG2 CPNE3 CPNE4 CTNNA2 CTNNB1 DGKI DHX36 DPH6 DUSP26 EFR3A EHBP1 EHMT1 ELAVL4 ENTPD6 EPM2AIP1 ETV5 EXOSC10 FAF1 FBXO21 FRRS1L GGNBP2 GNAI3 GPR88 GSK3B GTF2I H3-3B HAPSTR1 HIP1 HMGB1 HS6ST3 IGSF9B JMJD1C KCNB2 KCNJ11 KCNJ12 KCNJ3 KCNQ5 LIN7C LMO3 MAP2K1 MAP2K5 MEAF6 MED23 MLLT10 MLLT11 MON1B NBEA NDST3 NEGR1 NKAIN2 NLGN1 NRXN1 NRXN3 NUCKS1 NUDCD3 OTUD7A PAFAH1B2 PBX3 PCDH9 PDCD6IP PDS5B PDZRN4 PFKP PLCB3 POC1B POLE POU2F1 POU6F1 PPP1CB PPP2R2C PRKCB PTBP2 PTPRA RABEP1 RALYL RBFOX1 RERE RGS6 RGS7BP RMC1 ROBO2 RPS6KA5 RSRC1 RTN4 RTN4RL1 SCRIB SETD5 SOX11 SP4 SSBP2 STAU1 STK24 SYNCRIP SYT16 SYT4 TCF12 TENM2 TNRC6B TPX2 TRIP12 UBR2 UBR4 USP3 USP47 VIRMA VRK1 WNK1 YEATS2 YWHAZ ZBTB20 ZBTB35 ZBTB38 ZC3HAV1 ZFHX3 ZFP64 ZNF518B ZNF609 ZNF664 ZSWIM5 ZSWIM6

Column: mmc2.xlsx-Table_S1-Unnamed_13
Genes (150): ABCC8 ABCG2 ADARB1 ADGRL2 AKAP6 ANAPC4 ANKS1B AP3B1 AP3M1 ARHGAP15 ARHGAP28 AUTS2 BACE2 BDNF BLTP3A BMAL1 BNC2 BPTF BRWD1 C12orf42 CACNA1C CADM1 CAST CCDC171 CCDC85A CCSER1 CDH22 CEP120 CPSF6 CRTAC1 CWH43 DCST2 DEFB136 DGKI DHX36 DIDO1 DMXL2 DNAH10 DPY19L1 ERC2 FAF1 FAIM2 FBXL17 FGFR1 FHIT FIBCD1 FOXO3 FPGT-TNNI3K GBE1 GFPT1 GIPR GLP2R GPR61 GRID1 GRIN3A GRM8 GSK3B HIVEP1 HMGB1 HOOK2 HS6ST3 INKA2 ISL1 JADE2 KCNQ5 KDM4C KIT KRT37 LINGO2 LMX1B LSAMP LUZP1 MALRD1 MAML3 MAP4K4 MAST4 MC4R MCTP1 MED23 METAP1D MFAP3 MLLT10 MSC NBEA NCOR1 NLGN1 NPC1 NRXN1 NTNG2 NUP88 OLA1 OTUD4 PARD3B PATJ PCDH9 PDS5B PDXDC1 PDZRN4 PGPEP1 POC5 POM121C POU2F1 POU6F1 POU6F2 PRORP PRPH2 PSD4 RANBP17 RELN RERE RGS17 RMDN1 ROBO2 RSRC1 RSU1 SALL3 SETBP1 SH2B1 SHTN1 SKAP1 SLC10A7 SLC22A3 SLC39A8 SLC41A1 SLX4 SPHKAP TAL1 TEX10 TFAP2B THAP3 TIPIN TMEM161B TNRC6B TNRC6C TOX3 TRIM66 TRPM3 TUT7 UBAP2 UBXN7 VPS13C VPS16 VSX1 WNK1 ZBTB7C ZC3H4 ZC3HAV1 ZCCHC7 ZMIZ2 ZNF280D

Column: mmc2.xlsx-Table_S1-Unnamed_15
Genes (498): ABI2 ABL1 ACP1 ADARB2 ADCY1 ADCY5 ADCY6 ADCY8 ADGRB3 ADGRL2 AFF3 AGAP3 AGTPBP1 AKAP5 AKAP6 AKT3 ANKRD26 ANKS1B AP2B1 ARFGEF3 ARHGAP35 ARHGEF7 ARL13B ARNT2 ASH1L ASTN2 ATP13A2 ATP2B1 ATP9A ATP9B ATXN2 ATXN2L AUTS2 B3GAT1 BACH2 BAD BAZ1B BBS4 BCL11A BCL2 BCL2L1 BDNF BICD1 BMAL1 BMERB1 BMPER BPTF BRD2 BRD8 BRINP3 BTBD9 C11orf96 CACNA1A CACNA1C CACNA2D2 CACNB2 CADM2 CADPS CALM1 CAMK2D CASD1 CBLB CBLN2 CCDC88A CDH13 CDH19 CDH8 CDH9 CDK13 CDK17 CEP120 CHD2 CHD5 CHD9 CHGB CHLSN CHN1 CHORDC1 CIBAR1 CLASP2 CLCN3 CLOCK CMC1 CMIP CNRIP1 CNTN1 CNTNAP2 CNTNAP4 CORO1C CPNE4 CREB1 CREBBP CRIM1 CRMP1 CSMD1 CTBP2 CTCF CTDSPL CTNNA2 CXXC5 DCC DCUN1D4 DDX46 DENND5A DGKI DHX15 DHX36 DLG1 DNAAF9 DNAJB2 DNAJB9 DNMT3A DOCK7 DPF3 DSCAM DST DVL1 DZIP1 DZIP3 EBF1 EFNA5 EHBP1 ELAVL4 ENAH EP300 EP400 EPHA3 EPHA5 EPHA7 EPHB1 EPRS1 ERBB4 ERC1 ERC2 ESR1 EVL EXT1 FAF1 FAM135B FAM171B FAM184A FAM241A FANCL FAT3 FBRS FBXW11 FBXW7 FGFR1 FHIT FOSB FOXG1 FOXO1 FOXO3 FOXP1 FOXP2 FRY FRYL FSTL5 FUBP1 FUT9 FZD3 GABBR2 GABRB3 GAD1 GADD45G GALNT13 GAS7 GBE1 GCC2 GFRA1 GFRA2 GLRA1 GNAO1 GNAQ GNB2 GPI GPR26 GRB2 GRID1 GRIK3 GRIN1 GRIN2B GRM7 GRM8 GSK3A GSK3B HACE1 HDAC1 HDAC3 HDAC5 HDAC9 HERC1 HES1 HIF1A HMGA1 HMGCLL1 HOMER2 HOXA9 HSF1 HSP90AA1 IARS1 ID4 INPP4B INS INVS IPO5 IRF2BPL ISL1 JMJD1C JUND KALRN KCNB1 KCNB2 KCNC1 KCND3 KCNH8 KCNIP4 KCNK10 KCTD1 KCTD16 KCTD8 KDM1A KDM3A KDM4C KIF21A KIF2B KLF13 KMT2A LARP1 LDB1 LDB2 LEPR LHCGR LHX9 LINGO2 LMO3 LPIN1 LRFN2 LRP1B LRRC41 LSAMP LURAP1L MACF1 MACROD2 MAD1L1 MAGI2 MAML3 MAP1LC3A MAP2K2 MAP3K13 MAP4K4 MAST2 MBD5 MC3R MC4R MCM2 MCTP2 MDGA2 MDM2 MED13 MED13L MED23 MED28 MEF2C MEIS2 MFHAS1 MINDY3 MLLT10 MLXIP MMP16 MPP2 MPPED2 MSI2 MTF2 MTOR MTUS2 MYCBP2 MYO5A NAP1L5 NBEA NCAM1 NCK2 NCOR1 NDST3 NEGR1 NEUROD1 NF1 NKAIN2 NKAIN3 NKTR NLGN1 NOL4 NOVA1 NPC1 NPEPPS NPTX2 NR2C2 NR4A1 NRG1 NRP1 NRP2 NRXN1 NRXN3 NTM NUCKS1 NUMA1 OR8U3 PAK1 PALM2AKAP2 PAN3 PAPOLA PAQR3 PAX5 PAX6 PBX3 PCDH17 PCDH7 PCDH8 PCDH9 PCSK1 PCSK7 PDE1C PDE3A PDE4D PDE7A PDE8B PFKL PHACTR1 PHF2 PI4K2A PLEKHA5 PLXNA4 PNN POLG POR POU2F1 PPFIA2 PPP1CB PPP1R12B PPP3CA PPP3CB PPP6R3 PRKCB PRKCE PRKG1 PRKN PRR16 PRRC2A PSIP1 PSMA4 PSMA5 PSMB6 PSMB7 PSMC2 PSMC3 PSMC5 PSMD11 PSMD2 PSMD4 PSMD5 PSMF1 PTBP2 PTK2 PTPRD PTPRM PTPRZ1 PYGB QTMAN RAB37 RAC1 RAF1 RALGAPA1 RALYL RAPGEF6 RASAL2 RBFOX1 RBFOX3 RBM26 RC3H1 RELA RERE RGS7BP RHOBTB2 RIMS1 RIPOR2 RIT2 RND3 RNF20 ROBO2 RORA RSRC1 RTF1 SAMD3 SCAPER SCLT1 SEL1L SEMA6D SETBP1 SF3B1 SGCZ SH3GL2 SHANK2 SKIC3 SLC16A7 SLC20A1 SLC8A3 SMAD2 SMAD3 SMARCC1 SMARCC2 SMC5 SMCHD1 SMG1 SMIM14 SNAP91 SNCA SNX14 SON SOS1 SOX11 SOX2 SOX4 SOX5 SP1 SP4 SPATS2 SPHKAP SREK1 SRF SRGAP3 SSBP2 STAT3 STMN2 STMN3 STX1A STXBP1 SV2C SYT14 TAFA5 TBC1D4 TBCEL TBL1XR1 TBX3 TCF12 TCF7L2 TDG TENM2 TFAP2A TFAP2B THRA TIA1 TLE1 TMEM182 TNIK TNKS2 TNNI3K TNRC6C TOP2B TOX2 TRA2A TRAF4 TRIM27 TRIP12 TRMT13 TRPS1 TSHZ1 TTC3 UBC UBE2H UBE2I UBE2R2 UBN2 UBR4 UNC5D USP22 USP47 USP7 VAV3 VSTM2B VWC2 WARS2 WDR1 WWP1 XKR6 YWHAE YWHAZ ZBTB16 ZBTB20 ZBTB35 ZBTB38 ZFHX3 ZFHX4 ZMYND8 ZNF292 ZNF385D ZNF423 ZNF462 ZNF827

Column: mmc2.xlsx-Table_S1-Unnamed_16
Genes (47): BNIPL BPTF CBLN1 CCDC171 CDK5RAP3 CFAP74 CHMP3 DNALI1 EFCAB5 ERC2 EVI5 FARP1 FOXE3 FUBP1 GALNT10 GSDMA GTF2IRD2 INVS KCNJ11 L3MBTL3 LUZP1 NSFL1C NT5C2 OLA1 PACRG PDE1C PDXDC1 PMS2 PRPH2 PSMB7 RANBP17 RASA2 RCN1 REEP3 RTBDN SCG3 SGCB SLC22A3 SLC25A37 THUMPD3 TNRC6B TRIM66 USP35 VCL VPS13C VPS16 YWHAZ

Column: mmc2.xlsx-Table_S1-Unnamed_17
Genes (35): ANAPC4 ANKRD26 BPTF CBX5 CCDC171 CHORDC1 CPSF4 DPY19L1 EFCAB5 ENTPD6 HEY2 KCNH2 L3MBTL3 LUZP1 LYPD4 MEAF6 MSL2 NTHL1 OTUD7A PDXDC1 PIAS4 PSMA6 RANBP17 RCN1 RMC1 RMDN1 RPAIN SMCO4 SMPD3 SNRPC UBXN7 VCL YWHAZ ZBTB35 ZBTB7B

Column: mmc2.xlsx-Table_S2-Table_S2_Genes_prioritized_by_MAGMA_after_Bonferroni_correction
Genes (2192): A3GALT2 AAAS AADAT AAGAB AAK1 ABCB6 ABCB8 ABCC5 ABCC8 ABCE1 ABCG2 ABCG4 ABHD12 ABHD16A ABHD16B ABHD17C ABITRAM ABRAXAS2 ABTB3 ACACA ACAP2 ACBD5 ACE ACOT12 ACOX1 ACP1 ACP2 ACSM2A ACSM5 ACSS1 ACTB ACTL7A ACTL7B ACTN1 ACTR1A ADAM15 ADAM23 ADARB1 ADARB2 ADCY5 ADCY6 ADCY8 ADCY9 ADCYAP1 ADGRB3 ADGRD2 ADGRL2 ADK ADORA2B ADPGK ADSL AEBP2 AFF3 AFG1L AGAP3 AGBL2 AGBL4 AGER AGPAT1 AK5 AKAP6 AKR1A1 AKT3 AKTIP ALG3 ALK ALKAL2 ALKBH3 ALPK1 AMBRA1 AMFR AMHR2 AMIGO1 AMIGO3 AMN AMPD2 AMT ANAPC10 ANAPC4 ANAPC5 ANAPC7 ANGPTL7 ANKDD1B ANKHD1 ANKHD1-EIF4EBP3 ANKK1 ANKLE2 ANKRD10 ANKRD13B ANKRD24 ANKRD26 ANKRD28 ANKRD29 ANKRD31 ANKRD6 ANKS1A ANKS1B ANKS6 ANKZF1 ANTXR2 ANXA9 AP1S1 AP3B1 AP3M1 AP5B1 APEH API5 APMAP APOA1 APOA4 APOBEC2 APOBR APOC1 APOC2 APOC3 APOC4 APOE AQP2 AQP5 AQP6 ARAP3 ARFGAP2 ARFGEF1 ARFGEF2 ARFRP1 ARG1 ARHGAP1 ARHGAP15 ARHGAP19 ARHGAP28 ARHGAP35 ARHGDIG ARHGEF2 ARHGEF26 ARHGEF7 ARID3C ARL13B ARL14EP ARL3 ARL8A ARMC5 ARMH2 ARNT2 ARPC1A ARPC1B ARPC3 ARPP21 ARRDC2 AS3MT ASB16 ASCL2 ASCL4 ASIC2 ASIC3 ASIC4 ASXL3 ATCAY ATF6B ATG13 ATG16L2 ATG9A ATG9B ATP13A2 ATP2A1 ATP2A2 ATP2B1 ATP5MC1 ATP5MF ATP5MF-PTCD1 ATP6V1E2 ATP9A ATXN2L ATXN7L2 ATXN7L3 AUTS2 AVL9 AVP AXIN1 B4GALNT2 BACE2 BAD BAG5 BAIAP2 BAK1 BANF1 BANK1 BAZ1B BBC3 BBLN BBS2 BBS4 BBX BCAM BCDIN3D BCKDK BCL11A BCL11B BCL2 BCL7A BCL7B BCL7C BCS1L BDH2 BDNF BEND5 BEND6 BEST2 BHLHE23 BICRAL BLID BLK BLMH BLTP3A BMAL1 BMP8A BNC2 BNIPL BOLA2B BOLL BORCS7 BORCS8 BORCS8-MEF2B BPTF BRCA2 BRINP1 BRINP2 BRINP3 BRWD1 BSN BTAF1 BTBD10 BTD BUD31 BYSL C11orf21 C11orf68 C11orf96 C12orf42 C15orf61 C16orf54 C17orf107 C17orf58 C19orf12 C1QBP C1QTNF4 C1orf56 C2 C20orf141 C2CD2L C3orf18 C4A C4B C6orf47 C9orf153 CACNA1C CACNA2D2 CACNA2D4 CADM1 CADM2 CADPS CADPS2 CALB2 CALCOCO2 CALCR CALML6 CALN1 CALR CAMK2B CAMK2N2 CAMKK2 CAMKV CAMTA1 CAMTA2 CAND2 CAPN11 CARF CASC3 CASKIN1 CAST CASZ1 CATIP CATSPER1 CATSPERZ CBL CBLC CBX1 CBX2 CBX4 CBX5 CBX8 CCDC17 CCDC171 CCDC182 CCDC34 CCDC47 CCDC68 CCDC85A CCDC85B CCDC88B CCDC92 CCHCR1 CCND1 CCND3 CCNE1 CCSER1 CCZ1B CD164 CD19 CD247 CD276 CD47 CD79B CDC14A CDC27 CDC42BPB CDC42SE1 CDH13 CDH22 CDH7 CDHR4 CDK11A CDK2 CDK5 CDK5RAP3 CDKAL1 CDKN1C CDSN CDX2 CEBPG CELF1 CELSR2 CEMIP CENATAC CENPE CENPO CEP120 CEP295NL CEP41 CER1 CERCAM CERS1 CERS2 CERT1 CFAP119 CFAP251 CFAP74 CFB CFL1 CHAF1A CHFR CHMP3 CHP2 CHPF CHRNA2 CHRNE CHST10 CHST8 CIMAP1C CIP2A CIPC CIROZ CISD2 CISH CIZ1 CKAP5 CKB CKS1B CLCN2 CLDN23 CLHC1 CLIC1 CLN3 CLPTM1 CMIP CMTR2 CNGB3 CNNM2 CNOT9 CNTFR CNTNAP2 COA8 COL4A4 COL9A3 COMP COMTD1 COPG2 COPZ1 COPZ2 COQ10B COQ4 CORO1A CORO6 COX6A2 CPA1 CPA2 CPA4 CPA5 CPD CPNE3 CPNE4 CPS1 CPSF4 CPSF6 CPT1A CRB1 CRB2 CREB1 CREB3L3 CREBBP CRIM1 CRIPT CRLF1 CROCC CRTAC1 CRTC1 CRYZ CSE1L CSF3 CSH1 CSH2 CSHL1 CSMD1 CSMD2 CSNK2B CSPG5 CST6 CST7 CTBP2 CTDSP1 CTF1 CTNNA2 CTNNAL1 CTSB CTSW CUEDC2 CUTA CWC22 CWC27 CWH43 CXXC5 CYB561D1 CYP17A1 CYP20A1 CYP21A2 CYP27A1 CYP3A5 CYP4A22 CYSTM1 DAG1 DAGLB DAND5 DAPK3 DARS2 DCAF12 DCAF7 DCP1B DCST1 DCST2 DCTN3 DCTPP1 DCUN1D4 DDAH2 DDB2 DDC DDN DDX20 DDX27 DDX42 DDX56 DECR2 DEDD2 DEF6 DEFB134 DEFB135 DEFB136 DENND1A DENND2B DERL2 DES DEUP1 DGKA DGKG DGKI DGLUCY DHFR2 DHH DHODH DHRS11 DHRS7B DHRS7C DHX33 DHX36 DHX38 DIAPH1 DIDO1 DIPK1A DIS3L DLK1 DLX1 DMPK DMRTA2 DMWD DMXL2 DNAH10 DNAI1 DNAJB2 DNAJB4 DNAJC1 DNAJC11 DNAJC19 DNAJC27 DNAJC3 DNAJC4 DNAJC6 DNASE1 DNASE2 DNER DNM1 DNMT3A DNPEP DOCK3 DPAGT1 DPF3 DPH1 DPH6 DPY19L1 DPY19L4 DPYD DRAP1 DRD2 DSCAM DUSP13B DUSP29 DUSP6 DXO DYM DYNC1H1 DYNC1I2 DYNLL2 DYNLRB1 DYNLT2B DZIP3 E2F3 EBF1 ECE2 EDNRB EEF2 EFCAB5 EFEMP2 EFNA3 EFNA4 EFNA5 EFR3B EGFL8 EHBP1 EHBP1L1 EHMT2 EIF1AD EIF2S2 EIF3C EIF3CL EIF4G1 EIF5 EIF5A2 ELAPOR1 ELAVL4 ELF3 ELFN1 ELP1 ELP3 ELP6 EML2 EML6 ENAH ENDOV ENHO ENO3 ENO4 ENPP3 ENPP7 ENTPD4 ENTPD6 EP300 EPB41L4B EPHA3 EPHB1 EPHB2 EPHX2 ERAP1 ERAP2 ERBB3 ERBB4 ERC2 ERG ERH ERI1 ERICH2 ERICH3 ERN2 ERP44 ESRP1 ESRP2 ESRRA ESYT1 ETF1 ETS2 ETV5 EVI5 EVX1 EXD2 EXOC3L2 EXOSC10 EXT1 EYA2 F2 FAF1 FAIM2 FAM114A2 FAM117B FAM131A FAM167A FAM177A1 FAM180B FAM184A FAM216A FAM219A FAM220A FAM234A FAM3B FAM89B FANCE FARP1 FARSA FASTK FAT3 FBF1 FBRS FBXL15 FBXL17 FBXL18 FBXL19 FBXO21 FBXO36 FBXO45 FBXO46 FBXO5 FCHSD1 FDFT1 FERMT3 FEZ2 FEZF1 FEZF2 FGF19 FGF4 FGFBP3 FHIT FIBP FIGNL1 FKBP1A FKBP2 FKBP5 FKBPL FLAD1 FLRT1 FLT3 FNBP4 FNDC5 FOSL1 FOXA3 FOXO3 FOXP1 FOXP2 FOXR1 FPGT-TNNI3K FREM1 FRMD8 FRRS1L FSBP FSHB FSTL5 FTO FTSJ3 FUBP1 FUS FUT8 FXR1 G6PC3 GAB2 GABBR2 GABPB1 GABRA5 GABRB3 GABRD GABRP GAD1 GADD45G GADD45GIP1 GAL3ST3 GALC GALK1 GALNT10 GALNT12 GALNT16 GALNT4 GALT GAP43 GAS7 GATA4 GBE1 GBF1 GCDH GCNT4 GDF1 GDF15 GEM GET1 GET3 GFER GFI1 GFPT1 GFRAL GGNBP2 GH1 GH2 GID8 GINS1 GIP GIPC2 GIPR GIT1 GLB1L GLDN GLP2R GLS2 GLTPD2 GMNN GMPPA GMPPB GNAI2 GNAI3 GNAT1 GNAT2 GNB1 GNRH2 GOLGA2 GOLGA3 GOLGA6B GOLGA7B GON4L GOSR1 GP1BA GP2 GPANK1 GPBP1L1 GPN3 GPR137 GPR139 GPR149 GPR37L1 GPR4 GPR45 GPR61 GPR65 GPR84 GPRC5B GPSM3 GPX1 GRAMD2A GRIA1 GRID1 GRID2IP GRIK5 GRIN2A GRIN3A GRM4 GSDMA GSK3A GSTM1 GSTM2 GSTM4 GSTM5 GTF2H1 GTF2I GTF2IRD1 GTF2IRD2 GTF3A H2AX H2AZ2 H3-3B HACD2 HACL1 HAPLN4 HAPSTR1 HARBI1 HAT1 HBEGF HCN4 HCRTR2 HDAC11 HDAC3 HDAC5 HDGFL2 HEMK1 HERC6 HES5 HEY2 HEYL HHLA2 HIC1 HINFP HIP1 HIVEP1 HLA-B HLA-C HLA-DMB HMBS HMG20A HMGA1 HMGB1 HMGCR HMGN1 HNF4G HNRNPA1 HOOK2 HOXA10 HOXA11 HOXA13 HOXA9 HOXB1 HOXB13 HOXB2 HOXB3 HOXB4 HOXB5 HOXB6 HOXB7 HOXB8 HP HPCA HPCAL4 HPD HPR HPS5 HROB HS6ST3 HSD17B12 HSD3B7 HSPA12A HSPA1A HSPA1B HSPA1L HSPD1 HSPE1 HSPE1-MOB4 HTR3C HTR3D HTR3E HVCN1 HYAL1 HYAL3 HYDIN HYOU1 ICA1L IFI30 IFRD2 IFT38 IFT56 IFT57 IGF2 IGF2BP1 IGF2BP2 IGHMBP2 IGIP IGSF9B IKZF4 IL11RA IL12RB1 IL20RB IL31 ILRUN INCA1 INHA INKA1 INKA2 INPP4B INS INS-IGF2 INSYN1 INTS15 INTS9 INVS IP6K1 IP6K3 IPO9 IQCH IQCK IQCN IQSEC1 IRAK2 IRF2BP1 IRX3 ISCA1 ISL1 IST1 ITCH ITGAD ITGAL ITGAM ITGAX ITGB3 ITPKA ITPR3 JADE2 JMJD1C JMJD7 JMJD7-PLA2G4B JUNB JUND KANK4 KAT2B KAT5 KAT6B KAT8 KBTBD2 KBTBD4 KCNAB1 KCNB2 KCNC4 KCND3 KCNH2 KCNH6 KCNIP4 KCNJ11 KCNJ12 KCNK4 KCNK5 KCNN3 KCNQ1 KCNQ5 KCTD1 KCTD15 KCTD21 KCTD8 KDELR2 KDM1A KDM2B KDM3A KDM4C KDM5B KHDC4 KIAA1586 KIAA2013 KIF1C KIF22 KIF3B KIFC1 KIT KLC1 KLC2 KLF1 KLF14 KLF3 KLF7 KLHL21 KLHL24 KLHL26 KLHL27 KLHL32 KLHL6 KMT2D KNOP1 KPNA2 KRT31 KRT33A KRT33B KRT34 KRTAP1-1 KRTAP1-3 KRTAP1-4 KRTAP1-5 KRTAP16-1 KRTAP17-1 KRTAP2-1 KRTAP2-2 KRTAP2-3 KRTAP2-4 KRTAP29-1 KRTAP3-1 KRTAP3-2 KRTAP3-3 KRTAP4-1 KRTAP4-11 KRTAP4-12 KRTAP4-2 KRTAP4-3 KRTAP4-4 KRTAP4-5 KRTAP4-6 KRTAP4-7 KRTAP4-8 KRTAP4-9 KRTAP9-1 KRTAP9-2 KRTAP9-3 KRTAP9-4 KRTAP9-6 KRTAP9-7 KRTAP9-8 KRTAP9-9 KSR2 L1TD1 L3MBTL2 L3MBTL3 LACTBL1 LAMA1 LAMA2 LAT LBR LCN2 LCTL LDB2 LEMD2 LENEP LEO1 LEPR LEPROT LGI2 LGR4 LHX9 LIMD2 LIME1 LIN7C LINGO2 LIPH LMBR1L LMBRD1 LMO1 LMOD1 LMTK1 LMX1B LNX2 LONRF2 LOXL4 LPA LRFN2 LRG1 LRP1B LRP4 LRRC1 LRRC25 LRRC3C LRRC4 LRRC43 LRRC46 LRRC66 LSM12 LSM2 LSM4 LSM5 LSMEM2 LTBP2 LTK LTO1 LUC7L LURAP1 LUZP1 LY6G5B LY6G5C LY6G6C LY6G6F LYRM2 LYSMD1 LYSMD2 LYZ LYZL4 MACF1 MACROD1 MACROD2 MAD1L1 MADD MAGI2 MALRD1 MAML3 MANBA MAP1LC3A MAP1LC3B2 MAP2K1 MAP2K2 MAP2K3 MAP2K5 MAP3K12 MAP3K20 MAP3K3 MAP4K2 MAP4K4 MAP6D1 MAPK6 MAPKAPK3 MAPKBP1 MARK3 MARS2 MASP2 MAST1 MAST2 MAST3 MAST4 MASTL MAU2 MAZ MBD2 MBNL2 MC4R MCM2 MDGA2 MDH1 MDH2 MDN1 MED20 MED23 MED24 MED27 MEF2B MEF2C MEGF11 MEIOSIN MEN1 METAP1D METTL21A MFAP2 MFAP3 MFHAS1 MGA MIGA1 MINDY1 MINK1 MIP MIS12 MLIP MLLT10 MLLT11 MLN MLXIPL MMACHC MMEL1 MMP16 MMS22L MNT MOB4 MOCS1 MOGAT3 MOK MON1A MON1B MPIG6B MPND MPP2 MPPED2 MPV17L2 MRGPRD MRGPRF MRM1 MRPL10 MRPL21 MRPL28 MRPL38 MRPS26 MRPS9 MRTFA MSANTD3 MSANTD3-TMEFF1 MSH5 MSI2 MSL1 MSL2 MST1 MST1R MT3 MT4 MTCH2 MTIF3 MTMR9 MTOR MTRF1L MUS81 MVP MYBPC3 MYBPHL MYDGF MYH15 MYL11 MYL4 MYL6 MYL6B MYLK MYO19 MYO9A MYPOP N4BP2L1 N4BP2L2 NAA80 NACC1 NADK NANOS2 NANP NARS2 NASP NAT16 NATD1 NAV1 NBEAL1 NCAM1 NCAN NCF1 NCK1 NCKAP5L NCOA1 NCOA7 NCOR1 NCR3LG1 NDUFS3 NDUFS5 NECTIN2 NEGR1 NEIL2 NEK6 NELFE NEO1 NEU1 NEXN NFATC2IP NFE2 NFE2L1 NFIB NFIX NFKB2 NFKBIA NFU1 NFYA NHSL3 NICN1 NIM1K NINL NKAIN2 NKAPL NLGN1 NLRC3 NLRP1 NLRX1 NME4 NMRK2 NOL11 NOL9 NOS1 NOS3 NOTCH4 NOVA2 NOX4 NOXO1 NPAS1 NPAS3 NPC1 NPC1L1 NPFF NPIPA1 NPIPB6 NPIPB8 NPIPB9 NPTX1 NPW NPY NR1D1 NR1H3 NR1I2 NR2C2AP NR5A1 NRBF2 NRG1 NRG2 NRP1 NRXN1 NRXN2 NRXN3 NSFL1C NSRP1 NSUN3 NT5C1A NT5C2 NTAN1 NTHL1 NTM NTNG2 NUCB2 NUCKS1 NUDCD3 NUDT21 NUDT22 NUDT3 NUP160 NUP210 NUP88 NUPR1 OARD1 OBSL1 OGDH OGFOD1 OGFR OLA1 OLFM4 OPA3 OPCML OPRM1 ORAI3 ORMDL3 OSBPL7 OTUD7A OTX1 OVCA2 OVOL1 OXT P2RX4 P2RX7 PA2G4 PABPC4 PACRG PACS1 PACSIN1 PACSIN3 PADI2 PAGR1 PAN3 PANK4 PARD3 PARD3B PARL PARP6 PATJ PAX5 PAX6 PAX8 PBXIP1 PCBP2 PCCB PCDH17 PCDH7 PCDH8 PCDH9 PCDHGA11 PCDHGA12 PCDHGA2 PCDHGA3 PCDHGA4 PCDHGA5 PCDHGA6 PCDHGA7 PCDHGA8 PCDHGB1 PCDHGB2 PCDHGB3 PCDHGB4 PCDHGB5 PCDHGB7 PCDHGC3 PCDHGC4 PCDHGC5 PCED1A PCGF5 PCSK1 PCSK7 PCYT1A PDAP1 PDE1C PDE4B PDE4C PDE4D PDIA2 PDILT PDS5B PDX1 PDXDC1 PDZK1IP1 PDZRN4 PEAK1 PEPD PEX10 PFDN1 PFN1 PGAP6 PGBD1 PGPEP1 PHACTR1 PHC2 PHF1 PHF13 PHF2 PHKG2 PHTF2 PI4K2B PIAS4 PID1 PIGF PIGK PIGL PIGU PIGW PIK3R2 PIK3R3 PIP5K1A PITPNC1 PKD1 PKD1L3 PKD2 PKHD1 PKM PLA2G15 PLA2G4B PLAGL2 PLCB3 PLCD4 PLCH2 PLCL1 PLD2 PLEKHA5 PLEKHG5 PLIN4 PLIN5 PLOD3 PLPPR1 PLXDC2 PLXNA4 PM20D1 PMAIP1 PMEL PMFBP1 PMVK PNOC PNPO POC1B POC1B-GALNT4 POC5 POFUT1 POFUT2 POLK POLR2H POM121C POMC POMGNT1 POR POU2F1 POU2F2 POU3F3 POU4F1 POU5F1 POU6F2 PP2D1 PPARD PPARG PPIA PPM1K PPP1CB PPP1R13B PPP1R14B PPP1R2 PPP1R3A PPP1R3B PPP2R3A PPP2R3C PPP2R5C PPP3CA PPP3R2 PPP6R3 PPT2 PPTC7 PRAC1 PRAC2 PRAG1 PRDM4 PRDX1 PRDX2 PRDX5 PREX1 PRICKLE1 PRKAG1 PRKAG3 PRKCB PRKG1 PRKN PRMT7 PRORP PROS1 PRPH2 PRR13 PRR14 PRR15L PRRT1 PRRT2 PRSS3 PRSS36 PRSS53 PRSS8 PRUNE1 PRXL2B PSD PSD2 PSIP1 PSMA5 PSMA6 PSMB6 PSMB7 PSMC3 PSMC5 PSMD12 PSMD2 PSMD3 PSMD9 PSMG1 PSORS1C1 PSORS1C2 PSRC1 PTBP2 PTCD1 PTCHD3 PTGFR PTK2B PTPMT1 PTPN12 PTPN7 PTPRA PTPRD PTPRG PTPRJ PTPRM PTPRN PTRHD1 PURA PURG PWP1 PYCARD PYDC1 PYGB PYGM PYGO2 PYM1 QKI QPCTL QPRT R3HCC1L RAB11FIP3 RAB18 RAB26 RAB27B RAB29 RAB3A RAB5B RABEP1 RABEP2 RAC1 RACGAP1 RAD23A RAD52 RAD54B RAD9B RALY RALYL RAMP3 RANBP17 RAP1A RAPH1 RAPSN RARB RASA2 RASGRF1 RASGRP2 RASL11A RBBP6 RBFOX1 RBL2 RBM19 RBM5 RBM6 RBMS2 RBMS3 RC3H1 RCC1L RCOR1 RCVRN REC114 REEP3 RELB RELL2 RELN RER1 RERE RESP18 RETNLB RETREG2 REX1BD RFC5 RFTN2 RFXANK RGS11 RGS17 RGS6 RGS7BP RHEBL1 RHOA RHOF RHOQ RILPL1 RIOK3 RIPOR2 RIT1 RIT2 RMC1 RMDN1 RNASEH2A RNASEH2C RND3 RNF103 RNF103-CHMP3 RNF123 RNF167 RNF168 RNF19B RNF20 RNF25 RNF40 RNF5 RNPEP ROBO2 RORA RPA1 RPAIN RPAP1 RPAP2 RPGRIP1L RPL10A RPL10L RPL22L1 RPL27A RPL32 RPL4 RPL41 RPL5 RPP25L RPS10 RPS10-NUDT3 RPS25 RPS26 RPS6KA4 RPS6KA5 RPTOR RRAGD RRN3 RSBN1L RSPH10B2 RSPH6A RSRC1 RSU1 RTBDN RTF1 RTN4 RTN4RL1 RUNDC3A RXFP4 S100PBP SAE1 SALL4 SAMD8 SAPCD1 SAR1B SARS1 SART1 SAYSD1 SCAMP1 SCG3 SCN4A SCNM1 SCYL1 SDCBP2 SDCCAG8 SDHB SDK1 SEC16B SEC22C SEC24A SEC61B SEMA3B SEMA3F SEMA4D SEMA6B SEMA6C SEMA6D SENP2 SENP8 SEPHS2 SEPSECS SEPTIN1 SERPINC1 SERTAD4 SETBP1 SETD1A SETD1B SETD5 SETDB1 SF1 SF3B1 SF3B2 SFXN2 SGCB SGCZ SGF29 SGSM2 SGSM3 SH2B1 SH3GL1 SH3PXD2A SH3YL1 SHC1 SHISA4 SHISAL2B SHOX2 SHTN1 SIDT2 SIGMAR1 SIK3 SIRPG SIRT6 SIX5 SKAP1 SKIC2 SKIDA1 SKOR1 SLAIN1 SLC10A7 SLC11A1 SLC14A2 SLC17A9 SLC22A11 SLC22A12 SLC22A2 SLC22A3 SLC24A1 SLC25A11 SLC25A12 SLC25A37 SLC27A4 SLC2A2 SLC2A4RG SLC35D4 SLC35G2 SLC35G5 SLC35H1 SLC37A4 SLC38A3 SLC39A13 SLC39A8 SLC41A1 SLC44A4 SLC45A3 SLC4A1 SLC4A2 SLC4A9 SLC51A SLC52A1 SLC5A11 SLC67A1 SLC6A17 SLC6A4 SLC7A13 SLC7A6 SLC7A6OS SLC8A1 SLC9B1 SLC9B2 SLIT1 SLIT2 SLIT3 SLX1A SLX4 SMAD3 SMARCC1 SMARCC2 SMARCD2 SMCO1 SMCO4 SMG6 SMIM21 SMIM29 SMPD3 SMUG1 SMYD4 SNAPC3 SNAPC5 SND1 SNF8 SNRNP35 SNRPC SNRPD2 SNTG2 SNX11 SNX14 SNX32 SOCS5 SORCS2 SORT1 SOX5 SP1 SP2 SP4 SP6 SP7 SPAG7 SPATA18 SPATA19 SPDEF SPDYA SPDYE5 SPEG SPHKAP SPI1 SPN SPNS1 SPOCK1 SPRY4 SPRYD4 SRCAP SREK1IP1 SRM SRR SRSF1 SS18 SSBP2 SSH2 SSR2 SSR3 STAG1 STAP2 STAU1 STAU2 STIL STIP1 STK16 STK24 STK33 STK36 STPG4 STRADA STX17 STX19 STX1B STX4 STYXL1 SUFU SUGP1 SULT1A1 SULT1A2 SULT1A3 SUOX SWI5 SYCE2 SYMPK SYNCRIP SYNDIG1 SYNGAP1 SYNGR3 SYPL2 SYT11 SYT14 SYT16 SYT2 SYT4 TACO1 TAF11 TAF4B TAFA5 TAGLN TAL1 TARBP2 TARDBP TAS1R1 TBC1D10B TBC1D3H TBCC TBL2 TBL3 TBX15 TBX21 TBX4 TCF19 TCF7L2 TCFL5 TCP11 TCTA TCTN1 TEAD3 TENM2 TENM4 TENT5A TESC TEX10 TEX29 TEX46 TFAP2B TFAP2D TFEB TGFBRAP1 TH THAP3 THPO THRA THUMPD3 TIMELESS TIMM17A TIMP2 TIPARP TIPE2 TIPIN TLE1 TLR1 TLR10 TLR4 TLX3 TM4SF19 TM4SF5 TM6SF2 TM9SF4 TMBIM6 TMED4 TMEM11 TMEM120A TMEM120B TMEM126A TMEM126B TMEM160 TMEM161B TMEM17 TMEM18 TMEM198 TMEM225B TMEM239 TMEM245 TMEM265 TMEM52 TMEM54 TMEM59L TMEM60 TMEM63B TMEM69 TMIGD1 TMOD2 TMOD3 TMOD4 TMUB1 TMUB2 TNFAIP8L2-SCNM1 TNFRSF14 TNFRSF6B TNIK TNKS2 TNNI3K TNPO2 TNRC18 TNRC6A TNRC6B TNS4 TNXB TOMM40 TOX3 TP53INP2 TPD52L2 TRA2B TRAF3 TRAF7 TRAIP TRAK1 TRAPPC4 TRAT1 TREM2 TREML1 TRIM35 TRIM47 TRIM65 TRIM66 TRIM72 TRIM73 TRIM8 TRIP12 TRIR TRMT1 TRMT112 TRMT61A TRMT61B TRPM3 TRPS1 TRPT1 TRUB2 TSC2 TSGA10IP TSGA13 TSHZ2 TSLIG2 TSNARE1 TSPAN1 TSPAN32 TSPO2 TSR1 TTC12 TTC17 TTC19 TTC29 TTC34 TTC7A TTLL4 TTLL6 TUBA1A TUBA1B TUBA1C TUBA4A TUFM TULP1 TUSC3 TUT7 TXNL4B TYRO3 TYW3 UBA7 UBAP1 UBAP2 UBASH3B UBE2D2 UBE2D3 UBE2J1 UBE2R2 UBE2W UBE2Z UBIAD1 UBR2 UBTF UBXN6 UBXN7 UGGT2 ULK4 UMOD UNC13D UNC5CL UNK UPF1 UQCC2 URAD URI1 URM1 USP17L2 USP17L7 USP35 USP36 USP37 USP38 USP4 USP47 USP49 VAMP3 VARS1 VASP VAV3 VAX1 VCL VDAC2 VEGFA VEGFB VEPH1 VGF VHL VIL1 VIPR1 VIRMA VIT VKORC1 VMO1 VPS11 VPS16 VPS29 VPS35L VPS37D VPS72 VSX1 VTI1A VWA5B2 VWA7 WAPL WARS2 WBP1L WBP2 WDPCP WDR12 WDR53 WHR1 WNK1 WNT6 WRN WSB2 WSCD2 WWC1 WWP1 XKR6 XRCC3 YARS1 YEATS2 YEATS4 YME1L1 YWHAZ ZBED8L ZBTB10 ZBTB12 ZBTB20 ZBTB35 ZBTB37 ZBTB38 ZBTB43 ZBTB46 ZBTB48 ZBTB7A ZBTB7B ZBTB7C ZBTB9 ZC3H10 ZC3H4 ZCCHC4 ZCCHC7 ZDBF2 ZDHHC19 ZDHHC21 ZDHHC22 ZDHHC4 ZFAND2B ZFHX3 ZFP3 ZFP64 ZFYVE21 ZG16 ZGPAT ZKSCAN4 ZKSCAN5 ZMIZ2 ZNF12 ZNF142 ZNF26 ZNF316 ZNF362 ZNF385A ZNF385B ZNF394 ZNF395 ZNF408 ZNF423 ZNF451 ZNF48 ZNF521 ZNF526 ZNF536 ZNF574 ZNF598 ZNF605 ZNF629 ZNF646 ZNF655 ZNF664 ZNF668 ZNF688 ZNF689 ZNF705D ZNF747 ZNF76 ZNF764 ZNF768 ZNF771 ZNF785 ZNF789 ZNF843 ZNF853 ZNFX1 ZNHIT1 ZNHIT3 ZNRD2 ZRANB1 ZSCAN20 ZSCAN25 ZSCAN26 ZSCAN9 ZSWIM6 ZSWIM7 ZWILCH ZZZ3
